Paper: PMC3084597
Source: Rummagene, which extracts columns of genes from supplementary tables. Genes are given as human symbols even where the study used another organism, and not in the table's order.

Column: nihms265993.nxml--Positional_candidate_genes_of_interest
Caption: conversely, for evidence of association at all confirmed CD loci in our UC meta-analysis (**Table 3**)  Shared association signals between UC and CDA shared association is defined as a confirmed association (Pcombined < 5×10-8) in either UC or CD and Pmeta < 1×10-4 in the other form of IBD. For more details and comparative results across all 99 reported IBD risk loci see Supplementary table 9CandidateIL23RKIF21BIL10RELIL1R2MST1PTGER4IL12BCDKAL1PRDM1JAK2TNFSF15CARD9CREM/CCNYZNF365NKX2.3C11Orf30SMAD3ORMDL3PTPN2TYK2-RTEL1/SLC2A4RGICOSLGYDJC
Genes (11): CCNY, DAP, GNA12, ICOSLG, IL12B, IL1R2, IL7R, INAVA, JAK2, LSP1, PTGER4

Column: nihms265993.nxml--INDEX_SNP
Genes (21): CARD9, CDKAL1, ICOSLG, IL10, IL12B, IL1R2, IL23R, JAK2, KIF21B, MST1, NKX2-3, ORMDL3, PRDM1, PTGER4, PTPN2, REL, SMAD3, TNFSF15, TYK2, YDJC, ZNF365

Column: NIHMS265993-supplement-4.xlsx-Sheet2-GRAIL
Genes (13): GNA12, GPR35, ICOSLG, IKZF3, IL12B, IL1R2, IL23R, IL7R, IRF5, JAK2, MST1, PRDM1, TNFRSF14

Column: NIHMS265993-supplement-4.xlsx-Sheet2-eQTL
Genes (12): CCNY, DAP, EXOC3, GNA12, IL1R2, IL7R, LSP1, PIM3, SERINC3, TNFSF8, TNPO3, ZFP90

Column: NIHMS265993-supplement-4.xlsx-Sheet2-nsSNP
Genes (8): FCGR2A, GNA12, IL17REL, IL23R, IL7R, MMEL1, TNFSF15, UTS2

Column: NIHMS265993-supplement-4.xlsx-Sheet2-Positional_candidate
Genes (16): ADAD1, CARD9, CCNY, DAP, FCGR2A, GNA12, IL17REL, IL23R, IL7R, INAVA, MST1, PARK7, PUS10, RTEL1, TNFSF15, ZFP90
